Gene lists read by software from the paper's tables and supplementary files (Rummagene). Names were converted to human gene symbols, whatever the organism studied; row order is not kept.

Genes (12): ATM, BRCA1, BRCA2, BRIP1, CHEK2, MLH1, MRE11, MSH2, MSH6, PALB2, PMS2, RAD51C
Column: 41391_2022_537_MOESM1_ESM.docx-0-Gene
Caption: correspond to gene mutations involved in hereditary cancer, where it represents the etiology of 5–**1**  Supplementary Table 1. Main Cancer Susceptibility Genes with Therapeutic Implications for Prostate Cancer

Paper: PMC9385485
